Gene lists read by software from the paper's tables and supplementary files (Rummagene). Names were converted to human gene symbols, whatever the organism studied; row order is not kept.

Genes (8): AQP4 GFAP LDHA MT-CO1 RBPMS RLBP1 SLC1A3 SLC2A1
Column: cells-11-03756.nxml--Antigen
Caption: Cryosectioned retinas were immunolabeled using the antibodies as listed in **Table 1**  Antibodies used in immunofluorescence and capillary electrophoresisAQP4COX 10COX IVCRALBPGFAPGLASTGlutamine SynthetaseMTCO1RBPMSVimentinGLUT1LDH-AKir4.18-Hydroxy-deoxy-guanosine (8OHdG)3-Nitrotyrosine

Paper: PMC9737073
